Source: Rummagene, which extracts columns of genes from supplementary tables. Genes are given as human symbols even where the study used another organism, and not in the table's order.

Genes (16): CCL2, CLCA1, CST3, DNAH8, GNLY, GZMA, GZMB, GZMH, HSP90AA1, HSPA8, ITLN1, ITLN2, MMP13, PLA2G2A, SDCBP, TMEM131
Column: 1297-9716-42-78.nxml--Gene_Name; 1297-9716-42-78-S1.DOC-0-Gene_Name
Caption: ≤ 0.05 up- and down- regulated transcripts from both experiments are shown in Tables **4**  The 20 most up-regulated transcripts detected in Expts. 1 and 2 (FDR ≤ 0.05)---LAMB1gzmALOC786565FCGRTC1QACCL5HSPE1LOC781963MGC139367MGC137536GNLYCLCA1LOC508646LOC614719IGHG1LOC515032LOC617096LOC507734BASP1LOC617313PDZK1IP1NDRG1LOC615685CST3MGC128112LOC526472BNIP3LMGC127504LOC508133LRIG1LOC541201NCLCTSCRBM10MGC127625H2AFZHSPA6VPS28SYNCRIPRPL18

Genes (21): BASP1, BNIP3L, C1QA, CCL5, CLCA1, CST3, CTSC, FCGRT, GNLY, H2AZ1, HSPA6, HSPE1, LAMB1, LRIG1, NDRG1, NUCLEOLIN, PDZK1IP1, RBM10, RPL18, SYNCRIP, VPS28
Column: 1297-9716-42-78.nxml--Gene_symbol

Paper: PMC3135528
